Paper: PMC5436263
Gene lists read by software from the paper's tables and supplementary files (Rummagene). Names were converted to human gene symbols, whatever the organism studied; row order is not kept.

Column: jcav08p1089.nxml--Gene_Symbol
Caption: Table **1**  Summary of differentially expressed genes associated with transmembrane receptor protein tyrosine kinase signaling pathway (GO:0007169) in relation to response to CCRT in rectal adenocarcinomaEPHA4INSRPTPRJANGPT1NRTN
Genes (5): NRTN INSR EPHA4 PTPRJ ANGPT1
